Paper: PMC8105087 (part 2 of 4)
Gene lists read by software from the paper's tables and supplementary files (Rummagene). Names were converted to human gene symbols, whatever the organism studied; row order is not kept.

Column: table2.xlsx-ChimerDB-H_gene
Caption: Click here for additional data file
Genes (577): HAS2, ZNF615, ATP6V1H, CNTRL, ATG4C, LIFR, CDH11, CSRNP2, ACTB, MYB, ATF1, MLLT10, ASAH2B, SERINC3, TCF3, ZMYM2, JAK2, MYL3, AGAP4, HOXC13, SLC26A6, FHIT, CDYL, ZNF317, CEP112, HNRNPA2B1, PSMD2, MIER1, TFPT, COL6A3, SSX2, ASPSCR1, NBPF1, BTBD18, MIDN, CEP250, GPHN, SLC22A1, CARS1, CD74, PARG, RANBP2, CLCN6, SSH2, PRR4, SLC16A2, PTPRK, FCHSD2, SYT17, TRIM24, JMJD1C, GNAI1, STAT3, HLA-A, CLP1, CIC, ZNF660, FOXO4, AGAP5, AFF3, CCND1, MAPRE1, TRIM27, DUSP8, ZC3H7B, NUP107, ATP8B4, SEPTIN8, ARHGAP26, CDK6, IL6R, ETV6, CREBBP, DAB2IP, GRPR, MAML2, FRYL, KIAA1549, TSNAXIP1, BRD9, SENP6, CACNB1, IQCJ, FGFR1, NEK10, ARHGAP23, TCF7L1, ABI1, ANKS1B, PDE4DIP, ALKBH3, BICD2, TRB, ZNF573, TCEA1, STRN, NUTM1, SHTN1, PPP6R3, EZR, PDE12, HAUS1, PSAPL1, RPL22, TLX1, PAX8, SND1, NOM1, GATM, PABPC1L, ARID5A, PAFAH1B2, CNBP, TRIP11, EIF3E, NACC2, GAB2, KLK2, SRSF3, NUMA1, MYO5A, SACM1L, TM7SF2, CD8A, HACL1, SENP1, TEAD1, BIRC3, CCKBR, HAVCR1, HOOK3, CDK12, ACVR2B, TP53, TPM4, SLN, CLTCL1, STAT5B, NFIX, HERPUD1, SQSTM1, TOP1, TNFRSF21, NDRG1, NTN1, ADD3, PLXND1, ARFIP1, NFATC2, NFIA, NSD3, SS18, FEV, ACTG1, PDGFRA, GDNF, ABI3BP, BCL2, MIPOL1, CEP89, TFEB, ARID1A, LHFPL6, CHCHD7, AFF1, ERO1A, PDXDC1, TCF12, HSD17B12, KAT6A, NCOA7, ECT2, TFRC, EFHB, MEF2D, PAK1, FN1, PRKAR1A, ESCO1, EPC1, EPAS1, LTO1, TRIM33, YY1, MN1, PAPLN, IGFBP7, PML, NUP214, NOP2, ELMOD1, TG, MBTD1, LMNA, OSCP1, BCL6, IKZF1, SUZ12, FRS2, MYO18A, MAGI3, FAM131B, ACTR1A, HP, DDX5, PAX5, KIRREL3, FGFR1OP2, MBD1, KMT2A, KCNH8, GAPDH, TPM3, UNC5C, ACTN4, DVL3, GANAB, SS18L1, SPECC1, DCTN1, NR4A3, VTI1A, ABCG2, STIL, STK3, GOLGA5, FBLN1, CYP11B1, ACSL1, FCHSD1, EML1, MYH9, RCC1, PICALM, ZNF655, SUPT6H, NPM1, ITK, AP4M1, CDKN2D, PBX1, IL21R, IGK, CTNNBIP1, ETV1, CSMD2, MGAT4A, GPBP1L1, KLC1, ADGRG1, ABLIM1, NUP210, TBL1XR1, EGFR, BCL9, PDGFRB, PTEN, RUNX1, HOXD1, NIBAN1, CLIP1, FSTL3, KAT6B, GAS7, NEUROD2, IL1RAPL1, EYS, CABIN1, ZNF229, EPS15, NFIB, ERC1, SSX1, PAX7, MNX1, NCOA4, STAT5A, SARNP, RSF1, GP6, ARHGEF12, MEAF6, TECTA, DLG2, SRGAP3, MYC, SETD5, RAD51B, KDM2A, CBFA2T3, SASH1, UBE2L3, XKR4, TADA2A, VCL, DOCK8, TAF15, RNF213, FOXO1, ZNF320, TET1, BTG1, LASP1, ACBD6, IFI16, PATZ1, ALDH2, ARFGEF2, SUSD1, PAFAH1B3, HIP1, PWWP2A, FUS, FDPS, ZNF700, ADCY9, PRCC, SEC16A, YWHAE, ARNT, ZMYND11, MLLT3, TMPRSS2, COL1A1, GLI1, WT1, SDC2, COL1A2, IGL, ADAMTS10, HSP90AA1, TRA, RET, COL4A2, MKRN1, ZCCHC8, MBNL1, SETBP1, TOP3A, ZBTB16, MRTFA, TANC2, HSPBAP1, IRF2BP2, SLTM, KCNN4, CANT1, HOXA3, MSN, TPH1, VPS52, GMDS, SSBP2, RBM14, EML4, LCP1, SLC45A3, EBF1, RBM15, B4GALT5, CASZ1, HOXA1, CEBPZ, LHX4, CLTC, THRA, LPP, GOLGA4, ESRP1, DEK, CBL, RBM6, RAB40B, SEPTIN5, NSD1, THRAP3, BCR, MBOAT2, CCDC6, ANTXR1, CDC37, RHOH, RARA, OMD, NTRK3, DLGAP3, POM121, KCNQ1, ATM, CCR6, NFATC1, TCF7L2, ETS1, BMERB1, USP19, PPME1, COL14A1, NOTCH1, RAF1, DCAF1, ELOF1, FNBP1, DDX10, SSX4, SP3, STXBP5L, HOXD13, SLC34A2, ALK, MTCH2, HMGA1, ARHGEF25, HOXC12, PRRX1, ZNF687, RABEP1, TFG, APEH, ACIN1, CREB3L2, NF1, PCM1, SNX13, TXNRD3, BCL11B, TBCCD1, NKAIN2, JPT1, HEY1, USF2, B3GALNT1, PMS2, PPARG, AGTRAP, HOXA9, YTHDF2, EWSR1, CRTC1, ST18, GRM5, KNL1, RALY, ZCWPW2, THSD7A, TP53BP1, CUX1, FOXO3, CTNNB1, NIPBL, CDKL5, RUNX1T1, AAMDC, QKI, ZCCHC7, NONO, BRD3, ATIC, AKAP9, C3orf70, LRIG3, ZSCAN30, MYO7A, LRCH3, ELL, ESS2, PRCP, COL13A1, PDGFB, SEC31A, AGPAT5, LMO1, TOX4, PACS1, POLA1, MLF1, MIA2, FIP1L1, SEPTIN6, PRRG1, NFKB2, TAF1D, AFDN, ACSL3, INTS4, PRDX6, CHIC2, MSI2, PPFIBP1, ATP8A1, MAEA, NUP98, PGAP3, H4C9, NTRK1, HOXD11, FLII, RNF130, MCM2, PAX3, KNCN, FH, HMGA2, BBS9, SNX3, TMEM43, RAP1GDS1, DDIT3, BRD4, SRCIN1, POU2AF1, ABL2, RGS22, CBFB, SNX30, TPR, ITPR1, PRP4K, EI24, MECOM, CDC5L, IL2, KIF5B, FHL2, LSM14A, PRR12, RPN1, CDC42EP1, FBXL18, GOPC, ADGRF5, PLAG1, RRN3, ERG, ABCC4, ACSL5, PSTPIP2, GMPS, CLK2, PRKAA1, SETD2, ANKFN1, KTN1, SET, SDC4, FGFR3, BRAF, NAB2, ABL1, TNFRSF17, SQLE, TFE3, ZNF621, MRPL49, MRPL36, WDCP, DCAF5, STAT6, DNAJB1, DNAJA3, MLLT1, PLA2R1, PIM1, PRDX4, MLLT11, LDLRAD4, SPG11, TENM4, ARHGAP32, EIF3K, JAZF1, HNF1B, SLC26A7, NIN, SFPQ, ANGPTL4, CEP43, CRTC3

Column: table2.xlsx-ChimerDB-T_gene
Caption: Click here for additional data file
Genes (567): MRPS10, TENM2, MAF, MGAT4A, ZNF320, ELK4, ZSCAN18, L3MBTL3, GOLGA5, BTG1, ZFP28, PTBP3, NCOA4, CACNB1, RAB40B, PACS1, CT45A2, DSCAML1, LIPJ, HOXA11, EIF4A3, CRY1, IKZF1, BCR, GAL, FHIT, ETV5, ZBTB16, CDX1, MLLT1, FEV, MLLT6, HLF, NGLY1, CTDSPL, CDX2, HSPBAP1, CTSK, ZFAND4, FRYL, TAF15, MAST3, ZNF420, TCF7L1, CBL, ADD3, KCNH8, PSMA7, HOXA9, ADGRG7, MRPL36, URI1, TSPAN7, LHFPL6, TAGAP, HOXD13, PDS5A, NECTIN1, CEBPD, DCPS, PDE8B, TBXAS1, AFF1, GTF2I, PSMD1, SEPTIN9, JAK2, SET, TCF12, TPM3, USP6, MTMR2, NSD1, FOXO1, SEPTIN6, FERMT2, EEFSEC, MLF1, ATF1, TRAPPC10, HOXC12, MYB, FUS, CCND1, MSN, RET, PRKAR2A, LASP1, TBCEL, SRGAP3, KAT6A, FBXO38, VEPH1, AFF3, SNX3, TAS2R42, RSRC1, THRA, IFI16, LDLRAD4, CUX1, ERBB4, RARA, DDX10, ABI1, TRA, ABL2, PRMT7, SS18, PSMC3, SMARCA5, TRB, STAT5B, PARG, TBC1D8, WLS, SP3, NFKB2, MIMS1, LMO1, MLLT3, CX3CR1, PTPRT, EIF4A2, ABCG2, DMD, PAX3, HOXD11, LGR5, ABL1, YTHDF2, PODXL2, RUNX1, ZNF384, CNTN4, ZNF793, ERG, PPP4R2, DAZL, AKAP9, MSI2, DEK, BBS1, ALK, SYK, EIF4A1, RSPO2, TCIRG1, NFATC1, SLC25A45, SBNO2, EP300, IGL, PHF1, NIPBL, EXT2, CEP170B, BCL10, PSIP1, ACSL1, CDKL5, SSX7, WT1, NUMA1, BCL6, CDH15, NCOA2, HOXA13, CYP39A1, CHD6, NAB2, ACLY, IKZF3, AFDN, PPP6R3, NSMCE2, PDGFRB, CENATAC, FLI1, COX6C, SSX2, PGAP3, KAT6B, NPM1, RAP1GDS1, EEF1A1, ACTR1A, NCKIPSD, HOXC11, MYC, GEMIN2, CBLN1, PAX8, NTRK2, PML, CRTC1, PPARG, USP21, NUP214, LHX4, ID4, NCALD, MYH11, CCDC12, RRP15, EBF1, LRRC37B, PRDX4, FGFR1, AFTPH, MCM2, TNFRSF17, TOP1, SS18L1, USH1G, KCNN4, HMGA2, TANC2, H4C9, ATL3, GCC2, TOX4, CLK2, PDGFB, ZMYM2, MAST1, TMPRSS2, CLP1, NSD3, TFEB, DNAJA3, LRRC15, ZMAT4, NOTCH1, PRP4K, CCND3, TMEM41A, TRAK1, SORBS2, OLIG2, HOXC13, TACC1, NTRK3, PTMS, CREBBP, BAIAP2L1, SARNP, ISLR, COL13A1, YY1, ZNF703, USF2, ETV1, PRRX1, FCGR2B, FBLN1, TAL1, CREB1, CIITA, SORCS2, FNBP1, IGFBP6, TRPS1, RCC1, SDC2, NEK10, PSMD8, CSF1, COL1A1, KANK1, RPL22, CSMD2, EML4, GLI1, ETS1, EWSR1, PAFAH1B2, CCNB1IP1, SENP6, GAS7, NCOA1, UBE4A, ASXL2, EPAS1, NUTM2B, DUX4, SIPA1L3, RBMS1, MLLT11, WIF1, VAT1L, CENPQ, MITF, DLEC1, TENM4, CABIN1, PBX1, ZP3, NKX2-5, FAT3, KNL1, TFG, ETV4, CREB3L1, CD8A, DAB2IP, SUZ12, GABBR2, RSPO3, PPFIBP2, ASIC2, SYCP1, FSTL3, PAX5, HPS3, BRD4, ALDH2, IL21R, EHF, CYP4F22, ZNF444, ZNF317, ARL8B, RAF1, IGFBP7, BRSK2, ADAMTS10, TRD, ATM, POLA1, ZCCHC7, RAD51B, ELN, ARHGAP26, ESRP1, CSRNP2, CBFA2T3, SAMD5, CDC5L, TRIM33, TSPEAR, SFPQ, C17orf78, MRTFA, STAT1, SH3GL1, FGFR1OP2, CSTF3, STK24, MAST2, STAT6, CLTC, TOP3A, SCN11A, ZFYVE19, FOXP1, CDC37, CREB3L2, FTH1, TCF7L2, CEBPA, GTF2B, ABI2, NSUN3, TYR, RNF216, DCAF5, SERINC3, BANP, PTK2B, RBM5, CADM2, KRAS, STAT5A, MINDY4, KHDRBS3, ZNF687, MCPH1, BCL9, RBM15, SH3D19, TMCC1, UBXN2B, RABEP1, FIP1L1, PLAG1, SSX1, PICALM, SLC16A2, PKD1L1, FOXO4, ESS2, NUTM1, CYP11B2, CDKN2A, ACTN4, ELL, HOXA1, MIPOL1, BCOR, DAZAP1, ROS1, NFIB, MBTD1, HOXD1, DOCK2, NTRK1, CCDC6, CTNNB1, ARFGEF2, GRPR, BCL3, AKT3, ADGRG1, GDNF, RUNX1T1, CUTA, CAPRIN1, NRG1, MYEOV, ATP5MG, MYO1F, FGFR3, UEVLD, PCM1, PRKCE, BTBD18, USP42, EGFR, OSCP1, PRRC1, MAEA, ATP8B2, ADGRF5, PIK3R4, CNTNAP2, KMT2A, NUTM2A, EZHIP, ZBTB5, FOXR1, YWHAB, HLCS, PRCC, PATZ1, GMPS, PRRG4, CASP8AP2, ERC1, NUP98, ABLIM1, DNM2, KLHL18, FYCO1, PDE4DIP, CDC42EP1, SPECC1, CEP43, TACC3, FHDC1, SNX30, DBR1, GPHN, USP2, CEP112, AGAP3, TLX1, NFATC2, HIP1, BCL2, CEBPZ, STAG1, MAML2, PAFAH1B3, LMO2, PIK3CA, CDK6, TSN, PTK2, TRIM69, LONP1, BBS9, MYO7A, SRCIN1, CCDC28A, SSX4, SLTM, MN1, FDPS, BRAF, LAMA4, GAB2, RHOH, IL2, NCOR2, ANGPTL4, ABCC4, NAALAD2, PPP1R12C, DDIT3, NRIP3, MESD, GLB1L2, SH2D1A, HIPK3, JAZF1, NUMBL, TG, NR2C1, CEBPE, MALT1, STXBP5L, NR4A3, CLTCL1, BCL9L, ITPR2, VPS41, TET1, PRRX2, TRIP11, AFF4, ACSL5, MECOM, NIBAN1, ACTB, TFPT, EDA, PGM2L1, FLT3, ETFA, PRKACA, PRDM16, FLII, TFE3, LPP, EML1, ETV6, HSPA4, POU5F1, WDFY2, ARHGEF12, CACNA2D3, MAPRE1, KDM2A, ST14, EPS15, MLLT10, ARSG, SEPTIN5, PER1, PRKAR1A, FOXO3, CEBPB, SCHIP1, ACSL6, PRKAA1, EYS, ARL6, PAX7, RASGEF1B, CIP2A, PDGFRA, ARNT, FCHSD2, ARL6IP5, ASPSCR1, NECTIN2

Column: table3.xls-ChimerScan-gene1
Caption: Click here for additional data file
Genes (2414): CDYL, SIGLEC1, ACTB, HIC2, ARNT2, STK32A, MUC3B, BCAP31, SAMTOR, CD79B, CHCHD2, PIF1, AGAP6, CCNI, ATP2A1, MARCKSL1, ABI2, ATP6V0A1, C2CD3, ALAD, CES4A, ECEL1, DDX1, HLA-DPA1, FTSJ1, ZNF749, CLDN9, EXOC4, L3HYPDH, APPL2, MIB2, RUNDC3A, SLC16A5, FRA10AC1, FAAP20, CD52, LRRTM4, PCED1B, CTTN, PCDHB4, SGIP1, MAP7D1, POR, ANXA9, CKLF, SNX15, RIGI, MXD4, CAPN11, CTCF, TMEM25, TSHZ1, JPT1, DCXR, CBX8, ALK, BSCL2, PBX2, STMN4, CRB1, EIF3CL, AKNA, GMFG, HIBADH, IGFBP7, COX6A1, LCTL, CADPS2, KDELR1, BTNL8, TAF6L, NDUFA10, C1R, DUSP18, PIEZO1, FLRT1, SEMA4D, NDUFAF6, TIAL1, ALDOA, ARHGEF16, RELCH, AP2A1, STX5, HAUS1, ADGRA2, SCRN3, HLA-B, C1QTNF6, CAMSAP1, SPAG1, GNA11, ACAD10, CREBZF, TEDC1, MACROH2A1, GRK6, MIB1, MTBP, PLCG2, LMAN1L, LAPTM4B, ARMC6, FLCN, CCDC136, PTK7, ATP2C1, ACBD3, KLHL3, EPSTI1, INTS11, PPIL4, PTK2B, NOL10, ENAH, HDGF, KLHL35, TMEM59L, CPEB2, CSF1, ISL1, COLEC11, CTDSP2, MUC3A, DDX51, RABGEF1, PES1, CD59, MAP3K7CL, PHLDB3, ATXN2L, ZFTRAF1, DHX30, CPNE4, CFL1, COL7A1, ARC, PRPF6, CNPY3, ALOX5AP, GOLGA6L9, PUM3, PLA2G5, PLA2G10, LY75, ITGA3, ARHGEF17, AARSD1, CD79A, MAFK, DNAH17, NFKBIB, EDEM2, RGS6, FAM131C, IKZF4, ADAM15, ACTL6B, BRD8, GAS1, PSMD11, ACOX3, DENND5A, ACADVL, AP3B2, C1QTNF8, PDLIM7, ARID5A, EVC, FBXO9, INTS7, CD3G, NT5C2, GDPD1, PPFIA1, BEND2, LTBP3, GLRA3, L1CAM, CNOT3, MEX3A, PPM1A, CCDC80, CSNK1G3, SLC35F3, SLC22A17, C2orf68, TLCD3B, DCD, SERF1A, PIGG, MOV10L1, LRP1B, DUSP14, ERAS, HERC2, RPL17, DEMA1, PCBD1, GTF2A1, C11orf42, PACSIN2, ACAN, BBLN, IGSF10, KCNN2, ATP9A, DCAF8, PTGR1, CD46, ANTKMT, FDX2, BCAS4, TMEM231, DENND5B, GLUD1, FAM168A, KLF2, BSPRY, HS3ST5, MTERF3, ANAPC5, CES5A, COPG1, ANO8, CYP2D6, ANTXR2, CHD9, GREB1, KRT2, CEP83, CACNA1B, ATG4B, ADRA1B, ASPM, KIAA1614, KCNQ2, TBC1D32, HIF3A, MPP4, HNRNPA0, CCDC78, HYPK, ARL8A, MORC4, SAMD1, BTF3, COL6A1, FOXR1, CORO6, NEGR1, RPH3A, POLRMT, PCBP4, SF3A2, ARHGEF7, RAB12, GNG4, SIVA1, PAFAH1B1, ARSI, EYA4, PDZD2, AHCY, TNXB, ADGB, DNAJA4, ATP8B2, PGS1, ADGRG7, ANKRD34C, KRT74, SPATA7, SCLY, HDAC4, SLF1, B3GAT3, SLX9, SIMC1, ESCO2, CERT1, CEP170, DUSP1, DST, CKB, CHRFAM7A, CTNNBIP1, KPNB1, IL18BP, PHF23, POTEB, MAN1C1, BACC1, IL20RB, TRD, ARL8B, SBF1, CAMK2N1, SOCS3, MICAL1, IFI27L2, TNIK, STON2, NPDC1, NIPSNAP3B, RPL21, GSTM2, GTPBP8, ICAM1, TATDN2, AAAS, STBD1, CHCHD10, ICA1, CCM2L, HMGN2, MYO15B, MAP1LC3B2, KLHL17, DAND5, NEFM, CTAG1A, MAPK10, OPTN, NMRAL1, NKX6-1, CHTF18, ACAP3, PCED1A, AFF3, FCRL6, CCDC91, DUSP2, SNX27, NOX4, ISL2, HOXB8, AFF1, ITFG2, COL6A2, BECN1, NDE1, DCTN2, CHRNA5, FASN, PDE7A, PRKCB, FAM219A, NAPG, ACAP1, GPRASP3, CAMK2N2, TMUB2, PAXX, FAM163A, DBF4B, BRK1, FGD3, DDX11, FCER2, KANSL1L, SLC35E3, HTR3D, CHLSN, PPM1F, TAL1, GOLGA8A, MYO1A, TEFM, CAMKK2, CALHM4, RTL9, CALCR, MARF1, CDK12, CADPS, MAPKAPK3, TMOD2, CYP2E1, ANKRD26, DLG5, GFRAL, KLF11, PPP1R1C, PCSK6, CLASRP, PENK, E2F2, CAPN1, FNBP4, CACNB1, GPR137, MKRN1, ITGB5, GAK, LRRC37A2, HLF, IMMP2L, NT5C, RELT, ATP2B3, DNAL4, EPHX1, SCNN1D, APLP1, GATA3, STAT2, EFS, COX8C, SAMD13, FBXO15, FBXW10B, DNAJC5, DPF1, MCMBP, RASA4, CYLC2, PSMB8, FBXL19, DGKH, CACNA2D3, MBD1, GGA2, PRKAG2, ITGA6, CLXN, DMRTB1, PARVA, RBMX2, CD48, EYS, GNL3L, SLX1A, AREG, CDH15, IFITM5, PPP2CB, HNRNPDL, BAIAP2L2, APP, LEMD2, ASTN2, SGSM2, CDX2, ADRM1, GPAT2, EIF1AX, TMEM259, DYNC1I2, CERS2, SLC29A4, BBC3, PTPRS, ADGRE2, CLTA, CXCR2, FAM120A, ATP5F1A, CPSF2, ADAMTS17, KIF16B, IFT74, C1QL3, DOCK1, ELAVL2, DGAT1, PCSK5, CYP2A13, LRRC59, SREBF1, ACIN1, EML5, BRI3, NINJ1, DNAJC25, H2AC18, JUNB, CYTH1, GNB3, AURKB, AASDH, TRABD2A, ASNS, CARS2, N4BP2L2, PDGFA, ZNF469, FOXI2, THOC3, CASP8, FIRRM, S1PR3, SPDYE2, IL3RA, FGD2, GPRASP1, AOPEP, GFRA2, LUC7L, ALX3, PPP4C, HSH2D, CCDC150, IGSF9B, ANKIB1, SYMPK, PXDN, RPS5, GPS2, FAM86B1, ATXN7, GARIN1A, FOXA1, ADD2, INTS1, SPOCK1, SARM1, C2CD5, IGL, SMIM15, EIF3B, ASAH1, ADCYAP1, HYLS1, EPHB3, OLAH, CHML, CLIC2, PI4KA, CEL, RGMB, KLHL2, GPR173, MATCAP2, AIMP1, IRF2BP2, MCF2L, AMMECR1L, EEF1A2, ARF5, CPNE7, C4BPB, FCRL1, GOLGA8B, EXOC3, ATP2A3, STK38L, TPGS1, IGSF5, RBM26, TSPYL2, APAF1, SUGP2, ANKRD34A, NSG1, PHKG2, AMH, PADI6, EYA3, GULP1, CA11, NUP62, LTBP4, PTMA, CEP57L1, RERE, DNMT3A, PHACTR4, OR4D2, KIF6, FAM120C, FBXL3, ISYNA1, EIF4G2, DOHH, OPN1MW, DQX1, SNX21, ADAT3, ANKS1A, ZNF208, AP1M1, YRDC, PNISR, FBRS, COQ9, CAST, MAP4K4, EMX2, PPIAL4G, SKA2, PDZD4, PPP2R5B, MAGI1, ITPR1, CTNND1, AP4S1, REDIC1, SMG1, BOK, HAUS5, NBR1, IMP3, DNAJC5B, NOL6, RAB37, ASCC1, CACNG3, DNAJB6, LRRC4B, DGKZ, AMPD3, CDON, H3C14, ANKRD23, ABCA10, COL1A1, HDGFL3, SERF1B, ACTL6A, DMWD, HMG20A, ZNF257, NPIPB3, AGAP2, SMN1, ADAMTS7, SRSF1, POU3F3, CSAG2, KIF5C, EDRF1, CERCAM, NBAS, GNA15, BCL11A, TMEM179, PLPP1, RALGAPA2, RASSF8, KRTAP12-3, TMPO, ITIH3, CD44, TENM2, GIN1, ABCB10, ASIC3, MSL1, TAF1, GATAD2A, ITGA10, CAMK2G, CCDC172, RGL2, SYT9, NID1, GARRE1, RTN2, PCLO, KIF15, ALG3, APOC2, PRG2, C12orf75, FLT3, ESRRA, C2CD2, H2AC6, MDM4, DCAF15, CAMKV, ZFHX2, EPS8, DDI2, DUSP9, GALNT7, STAG3, GLCCI1, DHX32, PEX3, ALDH9A1, IGLON5, PRPSAP2, A1BG, FIBCD1, COX7C, LDHD, PRCD, ACR, CGNL1, MRPL41, GTF2IRD2, GPR45, FXYD6, WNK1, FEZ1, DOCK10, MBNL1, IFI44, DKC1, RABL6, LECT2, ARSA, MRPL49, RNF149, POTEF, MCPH1, CXCL14, HES6, CCDC159, NTN1, DUSP8, CCDC40, ABHD14B, RANGAP1, CHRNE, RBM39, GTF2IRD2B, CXCL5, PTPRM, TCAF1, EPHA6, EIF3L, DNAH12, GRTP1, RPS2, GCGR, AP2M1, LRRTM2, ALG1L2, AACS, ESRP2, EBF4, ZNF273, ADH4, GAPVD1, CFB, LIMK1, PAXBP1, RPSA, AFTPH, ANKRD36, FMNL1, COQ8B, CDK18, TXNDC11, MTCL2, ATP5MC1, BCAT2, MFSD6, PTPDC1, RFC5, DIP2A, KCNQ4, AGAP5, STK3, CCDC170, TMEM258, CD38, THOC2, C3orf38, LMX1B, SPDYE6, PRDX5, CLPTM1, ATP1B1, CLCN6, PLP2, FAM193A, KRT75, ATP5F1B, RPL24, ADAMTS6, FAM228A, ANKRD30BL, ELOVL1, BASP1, TCEANC, DORIP1, FAM13A, NDST3, CACNG4, SPATA6L, FOXO4, RPL12, LMTK3, ASAP2, RELL2, FER, PDXDC1, FBXO17, CDC23, HOXD10, ODF2L, ASB6, RPS15A, DGKD, ALOX5, UBALD1, NSUN5, XXYLT1, INSRR, MYCT1, PRMT7, CCDC12, TONSL, C1QTNF12, TSGA10, CCNC, CYP17A1, IGSF8, SPATA33, PAGR1, CYP11B1, NFX1, STRC, DHRS2, NUP43, ATIC, EPN2, MLH3, HRK, ATP1A1, DDR1, HELQ, GUF1, MRGPRF, PLBD2, LUC7L2, ASL, RPS27, PLD1, IRF5, BMP7, PARK7, CRYAB, GMEB1, LRRC37B, LILRA1, COL4A2, ALG8, FGFR2, MERTK, PARVG, NAIP, DHDH, FLOT2, RETREG3, MLXIP, CMPK1, EIF4ENIF1, NCOR2, APOC1, RAB11FIP4, C1QB, CCDC82, ITPR2, BICD2, ARF3, PHOX2A, DOCK4, USB1, MYO1C, CNST, CYP1A1, SFPQ, DMTF1, PPP1R18, SH2B2, TUBB2A, NADK2, CHD3, MFSD12, PDHX, CFAP210, ODC1, SHC2, CMIP, SMIM19, LRCH4, NR2F1, KDM2B, NOP56, FGFRL1, DBNDD1, IPO5, LCLAT1, MAGEA10, MKI67, MEN1, BAGE, TGM2, HNRNPD, MEIS1, CIDEC, CRYM, GNB1L, RHOF, FOLR1, TMEM260, PIGQ, AGXT, DNAH9, FOLR3, CELF1, KDM4C, HECTD2, DAGLA, IL27RA, SHANK1, INPP1, FBXO44, ARHGDIG, GNG3, AMZ2, ECSIT, HEXA, FAS, CERS5, INPP5F, ATP6V1E2, ACTA2, ANKRD17, BAG4, ANKS3, AKAP13, DVL3, RETREG2, STMN2, DAPK1, EPB41L1, CPSF4, ZFP36, ABCD3, NLK, CD302, GRM1, ANXA2, DDX39A, ABTB1, MLF2, PEG10, ASPRV1, CD276, CACNA1D, AQP6, NLGN4X, AFG3L2, PDIA2, STAC, CREB5, PAK1, FGFR1, CLIP2, CCDC28B, BAHD1, NBPF1, DMKN, SLC25A3, ARID3B, RECK, RNF145, CENATAC, DPP10, C20orf96, LILRA3, TAF1C, DENND1A, DACT1, TBC1D8B, C1orf122, CCDC62, CXXC5, FBXO11, PHOX2B, ELMO1, NUP133, IGLL1, KPNA1, CD180, HMX1, DCLRE1C, STOX2, C8orf34, GEN1, ANTXR1, ESCO1, CSAD, DDX56, CDAN1, DPP6, CLIP1, NOTCH1, NCOR1, BTBD10, KCNH2, ALB, RIMS2, CHSY1, CHORDC1, LRRC37A3, PRRC2A, CYB561, SEMA6C, ITGAX, OTOG, CYP4F11, TSLIG3B, DRD2, HECTD4, CSDE1, ACAT2, TBC1D26, GDAP2, SPIN1, CELSR3, FLII, DND1, CRLF3, CAMK1D, MPST, LIMD2, DHRS12, CIB2, IL32, ILF3, MGAT4B, AP3M1, CSKMT, NUDT3, CLEC9A, GFRA4, SMDT1, ANXA11, KCTD13, CFAP157, GRPEL1, ANKRD10, ACTR2, IGFBP3, GTF3A, GNA12, SFRP5, COMMD6, CDC27, ABCA8, DCT, CDCA8, ATF7, HRAS, ADCYAP1R1, GOPC, EFNA3, ATP8A2, ADD3, DHCR7, DEGS1, BOP1, PPP2R5D, SHCBP1, ATG4A, MCTP1, CSN2, ABCA5, ADCY5, ZNF44, ABCC1, DDX6, DLGAP5, CDKL1, HHLA2, IGSF11, BAHCC1, GFOD2, ENPP1, CYP27B1, HLA-DMA, FAM168B, SDK2, CDC42EP5, GPATCH3, HMGA2, ATF6B, TGFB3, CHCHD3, NOP53, MRPL51, CYBA, NOL4L, ARVCF, ANKRD11, CTSZ, SNAP47, CST7, FAM111A, PLCG1, LPIN1, MBD6, ECI1, EEF1G, SPHK1, AK2, PPP1R12A, LILRA4, HMGN3, ALS2CL, SYT7, ETF1, TMEM240, PPP1R37, RTP5, AKR1A1, CDC42BPG, FCHO1, KIF23, GCKR, PRPF40B, FAM3B, EIF4B, AGAP4, CROCC, KHSRP, DBH, MTSS2, CYC1, NFKBIL1, CHRM5, IQCF3, LRP1, ASRGL1, CIZ1, MAST2, NOLC1, DMTN, RAET1E, GAPT, PKD1, RAB15, DLG3, RPL13A, AKAP17A, LRP3, ARID5B, HYAL2, PXYLP1, IBA57, C1QTNF9, RUSF1, DDX18, SRRM2, SUPT20H, DCTN5, KCNT2, MEIS2, PCOLCE, HPCAL1, BRD7, GRIN1, ELFN1, ACE, TRB, SURF4, NTPCR, DUS1L, CCT8, HOXB2, NLRP1, RASEF, MLF1, CHKB, CYP4X1, HP, BIN1, CIBAR1, NEURL1, CTNND2, B4GALNT4, MOV10, DCUN1D1, TKFC, DYNC1I1, STARD3, MNMIP1, FAM163B, CETN2, ZNF761, AMOTL1, POLR2J2, C3orf52, DIO2, FEZF2, SPIB, METTL17, ECHDC3, EBF1, GSE1, ANKRD30A, BRICD5, FBXW2, PKN1, PIP5K1C, DENND2C, MIA2, FUS, EVL, KCP, MTHFS, RBBP5, PGLS, DOC2B, SHOX2, C1QTNF1, ASGR1, SMARCD3, CPE, NUP107, TSHZ2, RADIL, CNTNAP3B, SEZ6, DMAC2L, STMN1, AGO1, MECOM, DNAJA1, FLNA, ID2, MYBPC1, LRP5, TMEM181, NPAP1, FOXN3, NEK10, AIFM3, EXOC7, ENO2, ANKZF1, CHD5, CNTNAP2, CCDC66, EIF4A1, ACKR3, PYROXD1, TNFRSF10B, CACNG8, TRMT9B, CAMK2B, INHBA, CEACAM1, LINGO1, CCDC39, PLEKHM1, ACSM2B, APH1B, KIF26A, FHL3, MIPEP, FAR2, DNAJB1, RPS8, TNS1, HNMT, RABGGTB, DDN, CUL5, MACROH2A2, CPLX2, HNRNPH1, GRID1, ELAVL1, FRS2, IL34, PPA1, MUC20, MRPL21, DUSP3, SASH1, SPECC1, ORC6, PTGES3, HARS1, HINT1, CTBP2, BMPR1B, APOBEC3F, BPTF, DNAJB12, CRELD1, SVBP, AP4B1, HSP90AB1, ADGRD2, CAPS2, ARHGEF1, MYO10, RIPK4, SULT1A1, RGS22, IL6R, ACTN2, ROBO3, CCNL1, CORO1C, MYO9B, CHRND, LMNTD2, ARHGAP4, LINGO3, EHD4, ARHGAP11B, CFHR3, ACVR2A, ARL17B, PTMS, ZFTA, TEX35, DEFB106A, PPP2R5C, IL11RA, FAM174C, DYNC2H1, ATXN1L, HSPA9, ATN1, ILK, LRRC56, CNTFR, PABIR2, CSNK1A1, KDM1A, PELI2, LZTS2, PARG, MEAF6, ARID3C, YAE1, C1QA, AAR2, B4GALT2, C19orf53, BRF1, CYP2C8, NDUFB8, EHMT2, PDE4DIP, ABLIM1, UHRF1, PTPRT, HPCAL4, NOTUM, FGA, GOLPH3, SHF, EXOC5, PLXNB3, CCL11, ITM2C, KIF1B, LDLR, DTX1, CRTAP, CA14, ELAC2, CALCOCO2, GLB1, GNG8, C17orf67, ZNG1A, NOX5, DONSON, PTPRN, CPNE8, GTF2H2, SNRNP70, CEP95, PML, ELOB, CLEC3B, ABL1, COL3A1, BRD9, CD80, CHM, CDC14B, LILRB5, FBXL5, CHPF, BIRC7, DTX4, EEF1D, EFNA4, JMJD7-PLA2G4B, LGALS14, CDK7, SCO2, SMARCC1, BCO2, ACP3, TMEM106A, CLUL1, STARD10, BCL7A, COX6C, CYP2D7, PTP4A2, ATP11A, HTR4, MTMR1, IFT172, ARHGEF2, RTL6, UNKL, GGT7, DDT, CD22, SP9, CDH24, R3HDM1, CNTNAP4, CHGA, EXOC3L1, CACNA2D1, KNTC1, CNRIP1, GBX1, JAK3, CUEDC1, IL7R, ATXN7L3, DCBLD1, NACAD, SPCS2, C17orf100, RACK1, CARD14, UPP2, C6orf89, NME4, TSSK4, ATXN7L1, CCDC25, MEF2D, BOD1L2, DPP7, HSBP1, FAF2, FOXC1, UBE2H, MYO19, GUK1, GOLGA2, KLRD1, CUL7, BRD4, AIFM2, TAFA4, KLHL22, TTI1, SHFL, CHST1, ESS2, ALG11, MAPK8IP1, NDRG4, PFN1, PDE6A, CDK9, TERB1, SH3RF1, KLB, SCG5, NR4A1, DNAAF5, CNOT2, RFX2, CPXM1, CELF3, DDO, CPNE1, CGN, ZNF75A, CHERP, MED28, ANKRD30B, GIGYF1, FBXL15, KHNYN, APBB1, B3GNT4, LFNG, TMEM267, NTRK1, DPH1, GAP43, RIPOR2, INTS6L, CYRIB, AUP1, BRIP1, DLK1, ATAD5, FAM171A2, RGS9, IHO1, MLPH, CSAG3, CDK2, DEXI, LUC7L3, RPL9, ZNF534, LILRB3, PPP1R35, GUSB, MTERF4, TRAPPC14, FKBP4, FOS, LIME1, GHDC, CELF4, LENG8, CLN3, CFAP20, B3GNT8, SLC5A12, ANKFY1, PIANP, PODXL2, ADAM28, CNTN1, DOCK9, ARL5B, CWF19L1, CHST14, ITGB3BP, IRF1, SLC35F1, ZNF670, CFDP1, GCC2, UPK3B, PLEKHA1, RAB3GAP1, PHB2, KLK14, VMA12, HDLBP, C1QTNF2, GAB2, SCRIB, BAAT, ABCD1, OSM, DDX5, ZFAND4, DTD1, ZNF678, IFT20, MCAM, NXNL2, DYNLRB1, OSGEP, LIMS1, DECR1, RBBP8, PGGHG, NPEPPS, IGFN1, MT2A, ABHD12B, ENTPD4, MMP25, DHX16, TH, ADAM17, SIPA1L3, NAT10, NLRP8, MAGED4, RPL22, NDNF, IL7, FNBP1, GALNT13, CHMP1A, HIP1R, ELOVL2, CEACAM16, MUC5AC, ARHGAP23, CBX1, KPNA2, GBP5, CPAMD8, HSP90AA1, NEURL4, CNGB1, DOCK8, KCNG3, RNF217, FES, ARPP19, MAP3K15, ANKRD18B, CEACAM8, NFIB, CORO2A, LONRF3, CCDC102B, CYP26B1, GNAT1, PHYHIP, PTP4A3, EIF2S3, ABCC4, H2BW1, NR1H2, NXPH3, PTPRF, SAFB, SEMA4B, TMEM237, HAUS2, SNF8, E2F1, FNDC3A, IRF2BPL, CTNNA3, SLC15A4, RUNX2, RPS3, SLC12A4, ATP13A2, PBX1, TTC14, SSUH2, MSRB3, RAP2C, GTF2H2C, LHFPL5, PDCD6IP, LSP1, ANKRD36B, MTG1, CCSER1, BLK, PRRX2, ZNF766, MGAT4A, GTPBP2, CALML6, SHC1, CYP2A7, MEIS3, SUSD2, CYP2A6, GPX1, DAPK3, CREBL2, DNPEP, SHPRH, HUWE1, EGR3, PSMA7, CACNA2D4, KPTN, CDK13, LRRC71, ZNG1B, PROCA1, PSMG4, TACC3, TMEM67, CCNT2, FXR2, EFCAB3, AIM2, GAA, IFT43, SCAPER, FOXD3, IGSF1, ETHE1, CCDC186, CCN2, MCTP2, SMYD2, CPNE2, LILRA6, NACC1, STAT5A, PCNP, SLC44A2, ARRDC3, IGF2, ALX1, RUNDC3B, LYRM1, ABHD16A, ITSN2, ZNF746, FAM227B, BRSK1, LILRB2, CISD3, AMPD1, GOLGA3, CCDC148, ATP11B, PRKCSH, AOC2, PARD3B, LILRB1, SPRING1, SEC24B, CARM1, CDH10, AK1, CHRNB4, DAB2IP, BRCA1, LRRN1, EIF2B5, CCNY, ADSL, MKNK2, GRK3, LHFPL2, BRI3BP, TMEM253, ASAP1, DRD4, ATF7IP, NXPH1, BTBD6, MAP9, CAPZB, PAX7, MED13L, FBLN7, PATE1, SDC3, FZD1, CHRM3, HSF4, CCDC61, FBXL14, HPS1, NGLY1, TMTC1, CACNG7, IRX2, FOXD1, CNTNAP3, MUC5B, GFI1, ZBED8L, NF2, CCDC14, GNGT1, LRRC18, ASMTL, DPYSL3, SLC44A5, RALGAPA1, PLEKHG4B, AP1G2, PAK3, CLNS1A, RPL13, CCDC183, DLEU7, LRRC49, ABCA7, KDM5C, RMDN3, CAPN12, NOVA2, FTCD, TMEM268, ASIC1, DYNC1LI2, PRKCH, C14orf119, CC2D2B, FAM219B, BCL7C, MAPK9, NTNG2, PATJ, ADAMTS12, GNAO1, HSPA12B, NCAM1, AVPI1, ALPP, CYFIP2, RBCK1, KLHDC4, SAMD3, GPRIN1, MROH6, HK3, ZNG1F, GABPB2, COG3, TWIST1, DDX17, DRC11, CHMP7, POTEM, ARL4D, GLIS3, NXN, GDI2, EIF3C, CYP4A11, GNL3, TENT4B, PTGES, SLBP, DOC2A, PABIR3, AKAP10, ERICH3, MRPL10, SPDYE1, CAPN2, TMPRSS15, CPSF1, COLQ, ADGRL1, RPL7A, CCDC13, MGAT5, GTF2H2C_2, ALPK2, CSDC2, GINM1, CDK11B, CAMTA2, DUOX1, SZT2, EIF4E1B, PXMP4, RHEX, PRMT5, PSMA8, EPHX2, CTNNA2, CTSB, CD47, DRGX, TIGD1, FAM78B, FAM107A, MSANTD3, CDK2AP1, DHRS4L2, MTARC1, TMEM177, CATSPERG, RALY, MAP2K2, MORF4L1, CHD1, DYRK1A, CDC42BPB, DZIP3, BRSK2, LRIT1, NDUFAF3, SPIN3, ELAPOR2, CRMP1, POGLUT3, PAPPA2, NTRK3, KIF26B, DSTN, QTMAN, FAM50A, ERC1, CTDNEP1, SLC2A13, FRG1, GATA4, LRRC47, MKLN1, ABCA9, CPT1C, MEF2C, LMF2, FARP1, USHBP1, ERGIC3, MSH2, KCNAB2, RUNX1, HCAR1, GABRA2, YWHAB, FAM76B, HDAC7, CKAP4, LRRFIP1, TROAP, ARHGAP30, PRRC2B, HDAC9, ASCL1, ADAM12, P4HTM, SLC16A8, DISC1, FAM177A1, ADAM11, EIF2B4, LPCAT4, ADAMTSL3, SYNGAP1, INPP5A, MYO1D, GPS1, TBC1D1, CTDP1, MYEOV, DDTL, CSNK1D, HSPB1, GBA1, SPTSSB, BAGE5, BAIAP3, DZIP1L, C1QTNF9B, MAML3, DNMT3L, ECM1, ABCC8, PLA2G7, SAMD14, CACNA1C, GABPB1, TGFBR3, CMTM4, AP5Z1, ECT2L, HSPG2, ASXL1, CYRIA, RBBP7, C1QL1, JMJD1C, PNPLA6, BEX1, BRINP2, SETMAR, TRAPPC12, FEZ2, DNM1, REXO1, EEF1AKMT3, AQP7, CCNG1, ILDR1, FAM222A, PFKL, CPSF6, CNR1, GK5, NT5DC2, RASGRP2, ECPAS, ETFB, SEMA4C, CPT1B, AMOT, CRISPLD1, FHOD1, ARHGAP21, LRRC37A, GSK3B, CRK, LGI2, SLC75A1, AP1G1, ADORA2A, VPS54, AGER, FAM86B2, TBX3, DECR2, KANSL1, B3GAT1, NACA, RCAN2, DHRS13, GORASP1, CAMK2A, SLIT1, SRRM3, PPP1R3F, CHID1, C1orf52, MTDH, FDFT1, ABCG1, KLK13, LLGL1, KCNMB4, CD81, HNRNPA1L2, NRG3, EWSR1, MAPK8IP3, APIP, TMED8, ANKRD13B, ANKLE2, SPRYD3, TMEM273, ARPP21, NR2F2, MAGED4B, CBS, PTPRR, WEE1, BEAN1, GTF2I, CXXC4, CSNK1G2, C1orf162, CTSL, ARHGEF6, CCK, ADCY10, TJP3, BBX, E2F5, RHOT2, HDHD5, JPH1, C22orf23, LILRA2, LPA, CCT6A, TUBA1A, DNAJC21, P2RX3, PLEKHG4, DBNL, FNDC3B, OTUD7B, PPP4R4, DTYMK, PARPBP, ADCK2, KLC1, HID1, CAMSAP3, KIAA1217, MX1, FYTTD1, SLC12A9, TXLNG, ARHGEF12, TGS1, RPL15, CDKAL1, EVA1C, STK11, SLC4A8, CDH2, PPFIA4, SLC3A2, PMF1, NFXL1, HNRNPC, GABRA3, DYSF, NUGGC, GALT, VPS4A, EMILIN1, SMCO2, LAMB1, ARMH1, S100A16, MRC2, BABAM2, RTN4, PVRIG, EXD3, SLC2A4RG, AIPL1, CFAP298, HEMGN, C2orf76, GPR55, SPACDR, AGGF1, PILRB, OTUB1, TMEM132C, ATP5MC3, BRD1, BAZ1B, TRAPPC2L, ACOT11, PUS10, UBE2Q2, NREP, RPL4, C2, TMEM45A, PM20D1, APBA2, IRF9, NYNRIN, HSPA1A, KIF2A, RIC3, STRIP1, HEXD, TRAPPC8, MAZ, AHR, PIK3R2, H2BC21, NIN, ARL4C, SUB1, HNRNPL, GRIA2, ATF2, ERGIC2, COX16, NBEA, THAP12, PIMREG, TRA, TRPM5, RBFOX1, GPR160, ACYP2, COMMD5, SIGLEC14, LRIF1, COL16A1, MTHFR, LRRC23, BCL11B, PHTF1, GABRG2, RAB4B, ATAD2B, INTS12, ACSM2A, KLHL11, LRCH1, C1orf198, HSP90B1, CPZ, EPB41, MAPK8IP2, GPR78, BMP4, HTT, ACADSB, DYRK2, BCAP29, CLPTM1L, POU2F2, MZT2B, ABCA13, A3GALT2, B4GALNT1, C11orf68, APOBEC3C, ESYT1, ARL17A, DSCAM, BCL2L15, SDHAF2, IFI6, FAM13C, CALY, C3, SLX1B, CEP290, RNF31, OBSL1, PMS2, NDC1, AGPAT3, CCDC88A, SEC23B, GPBP1L1, FLT1, LTO1, HMX3, C12orf56, EVA1B, COL27A1, DSE, AGAP3, PIK3C2B, CCDC88B, FOSB, ACTG1, NME3, TRMT44, BCAR1, NVL, CBFA2T2, PNPLA7, RILPL2, CPED1, SPATS2, PRPF39, GALNT11, MTERF1, GRAMD4, ARRB2, MCM4, ACOT7, BAZ2A, ANAPC2, SRCIN1, ERICH6, PAPPA, BEGAIN, CYP2W1, VN1R3, DNAJB11, EVI5L, CAV1, CACNG1, PTOV1, CHRNA3, CDK11A, IQCJ, HOMER3, MATCAP1, ADAMTS2, SLC16A14, HMBOX1, GRIA4, MPHOSPH8, ATP5PF, TEKTIP1, PNMA3, IFTAP, PCNT, MYLK3, NANOS3, SDK1, ACLY, TPTE, PSD3, ARL2, DBN1, ANKMY1, FUBP1, DDX60, AVIL, CASKIN1, FAAP100, NPIPB15, CADM3, ZSCAN26, ZNF516, ARHGEF10L, DENND4B, FEN1, SIDT2, KIFC2, EEF1A1, CUX2, CARNMT1, RETREG1, HLA-E, PHYKPL, TENT4A, ANKRD45, PCNX4, CSPG4, DCLK3, NPM1, BTK, MED26, PIP4K2B, DPYSL4, BTBD2, DDAH1, CEP89, EFNB3, CDK5R1, ATP2A2, DMPK, GYPE, PTGIR, TCP1, SLC30A2, FAM151B, ARHGEF11, MRPS34, BHLHE41, LMO1, ZNF626, DCAF5, INSR, AKR1B15, RNF213, SETD3, ATP9B, SH2B3, GPALPP1, FHL1, FASTK, MAMDC4, TMEM145, ERI2, CCNA2, CD300LG, PRRC2C, GPAT4, H3-3B, CEP120, BCAS3, KLC2, NOC2L, CDC7, ALDH7A1, OGT, HEATR3, EIF4E3, DBF4, RARRES1, C1orf21, KANK2, MAP6D1, AVL9, TBC1D16, FBXL16, KCNC3, ARL6IP1, LGALS1, CARMIL2, CSNK1E, NPY, HSD17B1, NACC2, CHRDL2, TPCN2, AKT1, OTULINL, MED16, GTF2H4, C20orf204, CEP350, GDPD5, LEPR, JADE3, PLPPR3, ASPNAT, SMG8, BIRC6, FAM20C, CYBC1, BCLAF1, GRIPAP1, SHISAL2A, CDKN2D, ERAP1, DCLK2, TMEM94, KIF20B, PSME3IP1, GSS, RANBP1, ADAM10, SPPL2B, ATP6V1B1, POU2F1, APC2, NASP, EDC4, EIF4A2, HDHD2, CDCA7, FOXI3, DES, GNAS, MRPS26, INF2, CHIC2, CEP72, CTBS, RALGDS, EIF2AK4, PPHLN1, RNF103, PCMT1, CACTIN, TMSB4Y, C2orf81, ERBB3, BICRA, MNX1, AMDHD2
